Paper: PMC11341219
Source: Rummagene, which extracts columns of genes from supplementary tables. Genes are given as human symbols even where the study used another organism, and not in the table's order.

Column: ZhongNanDaXueXueBaoYiXueBan-49-5-775.nxml-表2-基因
Genes (10): PRKAB1, PRKAA1, ADIPOR2, PRKAG2, ADIPOQ, PPARA, LEP, PPARG, ADIPOR1, LEPR

Column: ZhongNanDaXueXueBaoYiXueBan-49-5-775.nxml-表4-基因
Genes (11): PRKAG2, LEPR, PPARA, PPARG, TEAD1, PRKAB1, ADIPOQ, ADIPOR2, PRKAA1, ADIPOR1, LEP
